Paper: PMC5909894
Source: Rummagene, which extracts columns of genes from supplementary tables. Genes are given as human symbols even where the study used another organism, and not in the table's order.

Column: pone.0196021.s001.xlsx-total_BMP2_regulated_genes-Unnamed_0
Caption: nuclear localization, we noticed that the BMP2 response was not completely obliterated (Fig 6, **S1**)  Gene list up- and downregulated upon BMP2 in β1f/f osteoblasts.(XLSX)  Click here for additional data file
Genes (689): AACS, ABCC4, ABCD1, ABTB3, ACAT2, ACLY, ACSBG1, ACSL3, ACSS2, ACTA2, ACTG2, ADAMTS1, ADAMTS12, ADAMTS2, ADAMTSL1, ADAMTSL3, ADARB1, ADD3, ADRB2, AEBP1, AGGF1, AHSA1, AK1, AK5, AKAP12, ALDH16A1, ALDH1L2, ANGPT2, ANK2, ANKRD1, ANKRD10, ANTXR1, ANTXR2, ANXA6, AOC3, APP, AQP5, ARAF, ARFGAP3, ARHGAP18, ARHGAP22, ARHGAP29, ARHGEF19, ARHGEF3, ARHGEF5, ARHGEF6, ARL4C, ARNT, ASB13, ASPH, ATG2B, ATOH8, ATP1B1, ATP6V0A1, ATP6V0D1, B3GALNT2, B3GNT9, BBC3, BBS12, BCKDK, BCL2L11, BDNF, BICC1, BMP4, CABLES1, CAD, CAPG, CARD10, CASK, CAVIN3, CBX1, CC2D2A, CCDC137, CCDC80, CCDC85B, CCDC92, CCL2, CCN4, CCN5, CCNG1, CD14, CD248, CD34, CD47, CD81, CD82, CD99L2, CDC14B, CDC42EP2, CDC42SE1, CDCA3, CDKN2C, CDON, CDSN, CELF1, CELF2, CEMIP2, CENATAC, CEP78, CEP97, CERT1, CHD3, CHRNB1, CHST12, CHST2, CIART, CLEC11A, CMTM4, COL12A1, COL1A1, COL1A2, COL2A1, COL3A1, COL4A1, COL4A5, COL5A1, COL5A2, COL6A1, COL6A2, COL6A3, COL7A1, COL8A2, COPZ2, CP, CPQ, CREB3L1, CRELD2, CRK, CRYAB, CRYBA4, CSRNP1, CST3, CTDP1, CTSA, CTSW, CTTNBP2NL, CXADR, CXCL12, CYP1B1, CYP51A1, DAP, DBNDD2, DBP, DDAH1, DDAH2, DDX25, DDX27, DDX41, DENND2B, DGKD, DHCR24, DHCR7, DISP1, DKK3, DLX1, DLX2, DOCK9, DPYSL2, DPYSL3, DTX2, DUSP2, DUSP4, DUSP6, DYNLT3, DYRK3, DYSF, E2F2, E2F3, E2F6, EBP, ECH1, ECHDC2, ECHS1, EEIG1, EFEMP2, EFNA5, EGR1, EGR3, EIF5, ELMO1, ELOVL6, EMILIN1, EMILIN2, EN1, ENDOD1, ENG, EPHA2, EPHX1, EPS8, ERCC5, ERLIN1, ERO1B, ERRFI1, ESD, ETS2, ETV4, ETV5, EVC, EYA1, F8A1, FADS1, FADS2, FAM13B, FAM13C, FAS, FAT1, FBLN1, FBXO2, FCGRT, FDPS, FEZ2, FGF7, FGFR2, FHL2, FKBP10, FLCN, FLNB, FLRT3, FMO1, FMOD, FN1, FOSL2, FOXQ1, FST, FSTL1, FUNDC1, FYRD1, FZD2, FZD5, FZD6, FZD7, GABARAP, GADD45G, GALE, GAR1, GATA3, GBP2, GCH1, GCNT2, GDPD1, GDPD5, GFOD1, GGA2, GHR, GJA1, GLS2, GLT8D2, GNG10, GP1BB, GPER1, GPNMB, GPR137B, GPRC5A, GRB10, GREM1, GRK6, GSE1, GSTM2, GULP1, H1-0, H1-2, H2AJ, HAP1, HBEGF, HEATR1, HEY1, HIPK2, HLX, HM13, HMGA1, HSD17B7, HSPB6, HSPBAP1, HSPH1, HTRA3, ID2, IDH1, IDS, IER3, IGSF10, IL13RA1, IL18, IL33R, IL7, IMP3, INHBA, INSC, INSIG1, INTS3, IRGM, ISG20, ISY1, ITGA11, ITGB7, ITM2A, ITPRIP, IVNS1ABP, JAM2, KAZALD1, KCNN4, KCTD12, KCTD15, KDELR3, KIF23, KLF2, KLF3, KLF4, KLF5, KLF7, KLHL21, KLRG2, LAMB2, LAMP2, LARP6, LEPROT, LGALS3BP, LGALS9, LHX1, LLGL2, LMO7, LMTK2, LONP2, LOX, LPAR4, LPCAT3, LPIN1, LRIG1, LRIG3, LRPAP1, LRRC8C, LSS, LXN, LY6S, LYNX1, MAF, MAGED1, MAGED2, MAGEE1, MAML2, MAN2A1, MAP3K1, MAPK3, MAPRE2, MARCKS, MAST4, MCF2L, MEGF6, MEGF8, MEIS2, MIA2, MICAL1, MID1, MID2, MME, MMP10, MMP11, MMP13, MMP16, MMP2, MOGS, MPND, MPST, MRAS, MRGPRF, MRPS25, MSLN, MSMO1, MSX1, MTCH1, MTHFD1, MTREX, MVD, MVK, MXD4, MXRA8, MYADM, MYBBP1A, MYBL2, MYL9, MYLK, MYO6, NAGK, NANOS1, NCAM1, NDRG1, NEDD4L, NEURL1, NFATC4, NFIX, NFKBIE, NGF, NIBAN1, NID2, NIN, NISCH, NKD2, NME7, NOC3L, NOC4L, NOTUM, NPR3, NQO1, NRARP, NRP1, NSD2, NSDHL, NSG1, NSUN5, NUAK1, NUCLEOLIN, NXN, OGN, OLFML2B, OLFML3, OSBPL3, OSMR, OSTF1, OTUD4, PACRG, PAK3, PALLD, PALM, PAOX, PAPSS2, PBX1, PCGF1, PCOLCE, PCSK4, PCYT2, PDGFC, PDGFRA, PDGFRB, PDGFRL, PDIA4, PDIA6, PDLIM2, PDXP, PELO, PFN2, PHC2, PHLDA1, PIGA, PIGH, PIK3R1, PIK3R3, PIM3, PKD2, PLAT, PLAUR, PLCD1, PLCD3, PLEKHG4, PLK2, PLK3, PLPP1, PLTP, PLXND1, PMP22, PMVK, POGK, POLI, POLR2H, PPAT, PPIF, PPP3CA, PPTC7, PRDM16, PRDX2, PRICKLE3, PRKRA, PRNP, PRRX1, PRRX2, PTCH1, PTER, PTN, PTPN21, PTPN22, PTPRD, PTPRK, PTPRM, PTX3, PXMP4, RAB31, RAB32, RAB3A, RAB3IL1, RAB4B, RAF1, RAP1GAP2, RASL11B, RASSF2, RBM15, RBM19, RBM33, RBM38, RCC1, RCL1, RCN3, RDH11, REEP4, REEP5, RELB, RELL1, RENBP, RFTN2, RGS17, RGS3, RGS4, RHOBTB2, RIN1, RIN2, RNASE4, RND3, RNF19B, RNF44, RPL22, RPL3L, RPP25, RRAS, RRP12, RRP9, RSPO3, SC5D, SCAMP5, SCARA3, SCD, SCD5, SDC2, SDC3, SDF2L1, SEC11C, SEC16B, SEH1L, SEMA3A, SEMA5A, SEMA7A, SERTAD3, SERTAD4, SESN1, SH3BP2, SH3KBP1, SH3PXD2B, SIPA1L1, SIRPA, SIX1, SIX2, SLC1A3, SLC24A3, SLC25A1, SLC25A19, SLC25A33, SLC2A1, SLC35A2, SLC40A1, SLC5A6, SLC9D1, SLCO4A1, SLIT2, SLK, SMAD3, SMAD6, SMN1, SMPDL3A, SNAI2, SNN, SNTA1, SNTB2, SNX13, SNX7, SOAT1, SOBP, SORD, SOX11, SOX4, SP7, SPARC, SPART, SPHK1, SPON2, SQLE, SRFBP1, SRPK1, SSBP2, SSBP3, SSPN, ST3GAL5, STAG3, STARD4, STAT1, STAT5A, STX7, SVEP1, SWAP70, SYNPO, SYTL2, TAMALIN, TBL1XR1, TBX10, TCEA3, TCEAL8, TCF3, TCF4, TEAD2, TEAD4, TECR, TENM4, TES, TFRC, TGFB2, TGFB3, TGFBR2, THAP1, THBS2, THRA, TIMM9, TIMP2, TIMP3, TIRAP, TJP2, TLE2, TLE4, TLN2, TLR2, TM2D3, TM7SF2, TMEM119, TMEM201, TMEM45A, TMEM53, TMSB4X, TNC, TNFAIP2, TNFRSF11B, TNFRSF21, TOMM40L, TOP2A, TPM2, TPRA1, TRAF1, TRAF3, TRIB2, TRIP12, TRPS1, TSC22D3, TSEN34, TSHZ3, TSPAN17, TSPAN4, TSPAN7, TTC39B, TUBA1A, TUBB2B, TUFT1, UBE2F, UBE2N, UBE3D, UBTD2, UFSP1, UGP2, UGT1A10, UMPS, UNC5B, UPP1, UTP4, VCAM1, VDR, VEGFC, VEGFD, VLDLR, VMP1, VPS37B, VWA5A, WDR43, WLS, WNK1, WNT10B, WNT4, WWP2, YIF1A, YPEL5, ZC2HC1A, ZCWPW1, ZFHX2, ZFP36L1, ZFP57, ZNF219, ZNRF2, ZSWIM4

Column: pone.0196021.s001.xlsx-upregulated-Unnamed_0
Genes (441): AACS, ABCD1, ACAT2, ACLY, ACSL3, ACSS2, ACTA2, ACTG2, ADAMTS1, ADAMTS12, ADAMTS2, ADAMTSL1, ADAMTSL3, ADD3, ADRB2, AEBP1, AK1, AKAP12, ALDH16A1, ALDH1L2, ANGPT2, ANK2, ANTXR1, ANXA6, AOC3, APP, AQP5, ARAF, ARFGAP3, ARHGAP29, ARHGEF19, ARHGEF3, ARHGEF6, ARNT, ASPH, ATOH8, ATP1B1, ATP6V0A1, ATP6V0D1, B3GNT9, BBC3, BCKDK, BCL2L11, BDNF, BICC1, BMP4, CABLES1, CASK, CAVIN3, CBX1, CC2D2A, CCDC80, CCN4, CCN5, CCNG1, CD248, CD34, CD47, CD81, CD82, CD99L2, CDC42EP2, CDCA3, CDKN2C, CDON, CDSN, CELF2, CEMIP2, CHD3, CHST12, CHST2, CLEC11A, COL12A1, COL1A1, COL1A2, COL2A1, COL3A1, COL4A5, COL5A1, COL5A2, COL6A1, COL6A2, COL6A3, COL8A2, COPZ2, CP, CPQ, CREB3L1, CRYAB, CST3, CTSA, CXCL12, CYP1B1, CYP51A1, DAP, DBP, DDAH2, DENND2B, DHCR24, DHCR7, DISP1, DKK3, DLX1, DLX2, DPYSL2, DPYSL3, DYNLT3, DYSF, EBP, ECH1, ECHS1, EFEMP2, EFNA5, ELMO1, ELOVL6, EMILIN1, EMILIN2, EN1, ENG, EPHX1, ERCC5, EVC, EYA1, FADS1, FADS2, FAM13C, FAS, FAT1, FBXO2, FCGRT, FDPS, FGF7, FGFR2, FKBP10, FLRT3, FMO1, FMOD, FN1, FOSL2, FOXQ1, FST, FSTL1, FUNDC1, FYRD1, FZD2, FZD5, FZD6, FZD7, GABARAP, GADD45G, GALE, GATA3, GBP2, GGA2, GJA1, GLT8D2, GNG10, GP1BB, GPER1, GPNMB, GRB10, GREM1, GSE1, GSTM2, GULP1, H1-0, H1-2, HEY1, HLX, HSD17B7, HSPB6, HTRA3, ID2, IDH1, IDS, IGSF10, IL13RA1, IL18, IL7, INHBA, INSC, INSIG1, IRGM, ITGA11, ITM2A, KAZALD1, KCTD12, KCTD15, KDELR3, KIF23, KLF3, KLF4, KLF7, LAMB2, LAMP2, LARP6, LEPROT, LGALS3BP, LGALS9, LHX1, LMO7, LONP2, LOX, LPAR4, LPCAT3, LPIN1, LRIG3, LRPAP1, LSS, LXN, LY6S, LYNX1, MAF, MAGED1, MAGED2, MAGEE1, MAML2, MAN2A1, MAPK3, MAPRE2, MARCKS, MCF2L, MEGF6, MEGF8, MEIS2, MICAL1, MID1, MID2, MME, MMP11, MMP16, MMP2, MPND, MPST, MRAS, MRGPRF, MSMO1, MSX1, MTCH1, MVD, MVK, MXD4, MXRA8, MYADM, MYL9, MYLK, MYO6, NAGK, NCAM1, NDRG1, NEURL1, NFATC4, NFIX, NIBAN1, NID2, NISCH, NME7, NOTUM, NPR3, NQO1, NRP1, NSDHL, NSG1, NUAK1, NXN, OGN, OLFML2B, OLFML3, OSMR, OSTF1, PAK3, PALLD, PALM, PAOX, PAPSS2, PBX1, PCOLCE, PCYT2, PDGFC, PDGFRA, PDGFRB, PDGFRL, PDLIM2, PFN2, PIK3R1, PIK3R3, PKD2, PLAT, PLCD1, PLCD3, PLEKHG4, PLPP1, PLTP, PLXND1, PMP22, PMVK, PPP3CA, PRDX2, PRICKLE3, PRKRA, PRNP, PRRX1, PRRX2, PTCH1, PTER, PTN, PTPRD, PTPRK, PTPRM, PTX3, PXMP4, RAB32, RAB3A, RAB3IL1, RAB4B, RAF1, RASL11B, RASSF2, RCN3, RDH11, REEP5, RELL1, RENBP, RFTN2, RGS3, RGS4, RIN2, RNASE4, RND3, RPL22, RRAS, RSPO3, SC5D, SCAMP5, SCARA3, SCD, SCD5, SDC2, SDC3, SEC16B, SEMA3A, SERTAD3, SERTAD4, SESN1, SH3KBP1, SH3PXD2B, SIRPA, SIX1, SIX2, SLC1A3, SLC24A3, SLC25A1, SLC35A2, SLC40A1, SLC9D1, SLIT2, SMAD3, SMAD6, SMPDL3A, SNAI2, SNN, SNTA1, SNTB2, SNX13, SNX7, SOBP, SORD, SOX11, SP7, SPARC, SPART, SPON2, SQLE, SSBP2, SSBP3, SSPN, ST3GAL5, STARD4, STAT1, STAT5A, STX7, SVEP1, SWAP70, SYNPO, SYTL2, TBL1XR1, TCEA3, TCEAL8, TCF3, TCF4, TEAD2, TECR, TGFB2, TGFB3, TGFBR2, THBS2, THRA, TIMP2, TIMP3, TLE2, TLE4, TLN2, TLR2, TM7SF2, TMEM119, TMEM45A, TMEM53, TMSB4X, TNC, TNFRSF11B, TOMM40L, TPM2, TRIB2, TRIP12, TRPS1, TSC22D3, TSEN34, TSHZ3, TSPAN17, TSPAN4, TSPAN7, TUBA1A, TUBB2B, UBE2N, UBTD2, UGP2, UGT1A10, UNC5B, VCAM1, VDR, VEGFD, VLDLR, VWA5A, WLS, WNT10B, WNT4, WWP2, YIF1A, YPEL5, ZC2HC1A, ZFP36L1

Column: pone.0196021.s001.xlsx-downregulated-Unnamed_0
Genes (248): ABCC4, ABTB3, ACSBG1, ADARB1, AGGF1, AHSA1, AK5, ANKRD1, ANKRD10, ANTXR2, ARHGAP18, ARHGAP22, ARHGEF5, ARL4C, ASB13, ATG2B, B3GALNT2, BBS12, CAD, CAPG, CARD10, CCDC137, CCDC85B, CCDC92, CCL2, CD14, CDC14B, CDC42SE1, CELF1, CENATAC, CEP78, CEP97, CERT1, CHRNB1, CIART, CMTM4, COL4A1, COL7A1, CRELD2, CRK, CRYBA4, CSRNP1, CTDP1, CTSW, CTTNBP2NL, CXADR, DBNDD2, DDAH1, DDX25, DDX27, DDX41, DGKD, DOCK9, DTX2, DUSP2, DUSP4, DUSP6, DYRK3, E2F2, E2F3, E2F6, ECHDC2, EEIG1, EGR1, EGR3, EIF5, ENDOD1, EPHA2, EPS8, ERLIN1, ERO1B, ERRFI1, ESD, ETS2, ETV4, ETV5, F8A1, FAM13B, FBLN1, FEZ2, FHL2, FLCN, FLNB, GAR1, GCH1, GCNT2, GDPD1, GDPD5, GFOD1, GHR, GLS2, GPR137B, GPRC5A, GRK6, H2AJ, HAP1, HBEGF, HEATR1, HIPK2, HM13, HMGA1, HSPBAP1, HSPH1, IER3, IL33R, IMP3, INTS3, ISG20, ISY1, ITGB7, ITPRIP, IVNS1ABP, JAM2, KCNN4, KLF2, KLF5, KLHL21, KLRG2, LLGL2, LMTK2, LRIG1, LRRC8C, MAP3K1, MAST4, MIA2, MMP10, MMP13, MOGS, MRPS25, MSLN, MTHFD1, MTREX, MYBBP1A, MYBL2, NANOS1, NEDD4L, NFKBIE, NGF, NIN, NKD2, NOC3L, NOC4L, NRARP, NSD2, NSUN5, NUCLEOLIN, OSBPL3, OTUD4, PACRG, PCGF1, PCSK4, PDIA4, PDIA6, PDXP, PELO, PHC2, PHLDA1, PIGA, PIGH, PIM3, PLAUR, PLK2, PLK3, POGK, POLI, POLR2H, PPAT, PPIF, PPTC7, PRDM16, PTPN21, PTPN22, RAB31, RAP1GAP2, RBM15, RBM19, RBM33, RBM38, RCC1, RCL1, REEP4, RELB, RGS17, RHOBTB2, RIN1, RNF19B, RNF44, RPL3L, RPP25, RRP12, RRP9, SDF2L1, SEC11C, SEH1L, SEMA5A, SEMA7A, SH3BP2, SIPA1L1, SLC25A19, SLC25A33, SLC2A1, SLC5A6, SLCO4A1, SLK, SMN1, SOAT1, SOX4, SPHK1, SRFBP1, SRPK1, STAG3, TAMALIN, TBX10, TEAD4, TENM4, TES, TFRC, THAP1, TIMM9, TIRAP, TJP2, TM2D3, TMEM201, TNFAIP2, TNFRSF21, TOP2A, TPRA1, TRAF1, TRAF3, TTC39B, TUFT1, UBE2F, UBE3D, UFSP1, UMPS, UPP1, UTP4, VEGFC, VMP1, VPS37B, WDR43, WNK1, ZCWPW1, ZFHX2, ZFP57, ZNF219, ZNRF2, ZSWIM4

Column: pone.0196021.s001.xlsx-only_flox_upregulated-Unnamed_0
Genes (246): AACS, ABCD1, ACLY, ADAMTS1, ADAMTSL1, ADD3, ADRB2, AEBP1, AK1, AKAP12, ALDH1L2, ANGPT2, ANK2, ANTXR1, APP, ARAF, ARFGAP3, ARHGEF3, ARHGEF6, ARNT, ASPH, ATP6V0A1, ATP6V0D1, BCL2L11, CABLES1, CASK, CBX1, CC2D2A, CCNG1, CD34, CD47, CD82, CD99L2, CDCA3, CDON, CDSN, CEMIP2, CHD3, CHST12, CHST2, CLEC11A, COL2A1, COL5A1, COL5A2, COL6A3, COL8A2, CP, CPQ, CREB3L1, CST3, CYP1B1, CYP51A1, DISP1, DKK3, DYNLT3, EBP, ECHS1, EFEMP2, ELMO1, EMILIN1, ENG, ERCC5, EVC, EYA1, FADS1, FAS, FAT1, FKBP10, FMO1, FMOD, FOSL2, FOXQ1, FST, FUNDC1, FYRD1, FZD2, FZD6, FZD7, GABARAP, GADD45G, GALE, GLT8D2, GNG10, GP1BB, GRB10, GSE1, GULP1, HLX, IDS, IGSF10, IL13RA1, IL7, INHBA, INSC, ITGA11, ITM2A, KAZALD1, KDELR3, KIF23, KLF3, KLF4, LAMB2, LAMP2, LARP6, LEPROT, LHX1, LONP2, LOX, LRIG3, LRPAP1, LXN, LYNX1, MAF, MAGED1, MAGED2, MAGEE1, MAML2, MAN2A1, MCF2L, MEGF6, MEIS2, MICAL1, MID1, MID2, MMP11, MPST, MSMO1, MSX1, MTCH1, MXRA8, MYO6, NCAM1, NDRG1, NEURL1, NIBAN1, NISCH, NPR3, NQO1, NSG1, NUAK1, NXN, OSMR, OSTF1, PAK3, PALM, PAPSS2, PCOLCE, PDGFC, PDGFRA, PFN2, PIK3R3, PKD2, PLAT, PLCD1, PLEKHG4, PLPP1, PLXND1, PMP22, PRDX2, PRICKLE3, PRKRA, PRNP, PTCH1, PTER, PTPRD, PTPRK, PTPRM, PTX3, RAB3A, RAB3IL1, RAF1, RASL11B, RASSF2, REEP5, RELL1, RENBP, RFTN2, RGS3, RGS4, RND3, RPL22, RSPO3, SC5D, SCAMP5, SCARA3, SDC2, SDC3, SEC16B, SERTAD4, SESN1, SH3PXD2B, SIRPA, SIX2, SLC35A2, SLC40A1, SLC9D1, SMAD6, SMPDL3A, SNTA1, SNTB2, SNX13, SNX7, SORD, SOX11, SP7, SPART, SQLE, SSBP3, ST3GAL5, STAT1, STAT5A, STX7, SVEP1, SYNPO, SYTL2, TBL1XR1, TCEAL8, TCF4, TEAD2, TGFB2, TGFB3, TGFBR2, THRA, TIMP2, TIMP3, TLN2, TLR2, TMEM45A, TMSB4X, TNC, TOMM40L, TRIP12, TRPS1, UBE2N, UBTD2, UGP2, UNC5B, VCAM1, VLDLR, WLS, WNT4, WWP2, YIF1A, YPEL5, ZC2HC1A, ZFP36L1

Column: pone.0196021.s001.xlsx-only_flox_downregulated-Unnamed_0
Genes (180): ABCC4, ADARB1, AHSA1, AK5, ANKRD10, ANTXR2, ARHGAP18, ARL4C, ASB13, ATG2B, BBS12, CAD, CAPG, CCDC92, CCL2, CD14, CDC14B, CDC42SE1, CELF1, CENATAC, CEP78, CEP97, CERT1, CIART, CMTM4, COL4A1, CRK, CRYBA4, CTDP1, CTTNBP2NL, CXADR, DBNDD2, DDAH1, DDX25, DDX41, DGKD, DOCK9, DTX2, DUSP2, DUSP4, E2F3, E2F6, ECHDC2, EGR3, EIF5, ENDOD1, EPS8, ERLIN1, ERO1B, ESD, ETV5, F8A1, FAM13B, FEZ2, FHL2, FLCN, FLNB, GAR1, GCH1, GDPD5, GFOD1, GHR, GPR137B, GPRC5A, GRK6, H2AJ, HAP1, HIPK2, HM13, HSPBAP1, HSPH1, IER3, IL33R, IMP3, ISG20, ISY1, ITGB7, ITPRIP, IVNS1ABP, JAM2, KCNN4, KLF2, KLHL21, KLRG2, LLGL2, LRIG1, LRRC8C, MAP3K1, MAST4, MIA2, MMP13, MOGS, MRPS25, MTHFD1, MYBL2, NANOS1, NEDD4L, NGF, NKD2, NOC3L, NOC4L, NRARP, OSBPL3, OTUD4, PACRG, PCGF1, PCSK4, PDIA4, PDIA6, PELO, PHC2, PHLDA1, PIGA, PIGH, PLK2, PLK3, POGK, POLI, POLR2H, PPAT, PPTC7, PRDM16, PTPN21, RAB31, RAP1GAP2, RBM15, RBM33, RCC1, REEP4, RELB, RGS17, RHOBTB2, RIN1, RNF44, RPL3L, RPP25, RRP12, SDF2L1, SEC11C, SEH1L, SEMA5A, SIPA1L1, SLC25A19, SLC2A1, SLC5A6, SLK, SMN1, SOAT1, SOX4, SPHK1, SRFBP1, SRPK1, STAG3, TAMALIN, TBX10, TEAD4, TES, TFRC, THAP1, TIMM9, TJP2, TM2D3, TMEM201, TNFAIP2, TOP2A, TPRA1, TTC39B, TUFT1, UBE3D, UFSP1, UMPS, VMP1, VPS37B, WNK1, ZCWPW1, ZFHX2, ZFP57, ZNF219, ZNRF2, ZSWIM4

Column: pone.0196021.s003.xlsx-Shared_upregulated-Unnamed_0
Caption: them exhibited more than a two-fold in between control and β1 deficient cells difference (**S3 Table**)  BMP2 induced shared gene list in β1f/f with β1-/- osteoblasts.(XLSX)  Click here for additional data file
Genes (197): ACAT2, ACSL3, ACSS2, ACTA2, ACTG2, ADAMTS12, ADAMTS2, ADAMTSL3, ALDH16A1, ANXA6, AOC3, AQP5, ARHGAP29, ARHGEF19, ATOH8, ATP1B1, B3GNT9, BBC3, BCKDK, BDNF, BICC1, BMP4, CAVIN3, CCDC80, CCN4, CCN5, CD248, CD81, CD99L2, CDC42EP2, CDKN2C, CELF2, COL12A1, COL1A1, COL1A2, COL3A1, COL4A5, COL6A1, COL6A2, COPZ2, CRYAB, CTSA, CXCL12, DAP, DBP, DDAH2, DENND2B, DHCR24, DHCR7, DLX1, DLX2, DPYSL2, DPYSL3, DYSF, ECH1, EFNA5, ELOVL6, EMILIN2, EN1, EPHX1, FADS2, FAM13C, FBXO2, FCGRT, FDPS, FGF7, FGFR2, FLRT3, FN1, FSTL1, FZD5, GATA3, GBP2, GGA2, GJA1, GPER1, GPNMB, GREM1, GSTM2, H1-0, H1-2, HEY1, HSD17B7, HSPB6, HTRA3, ID2, IDH1, IL18, INSIG1, IRGM, KCTD12, KCTD15, KLF7, LGALS3BP, LGALS9, LMO7, LPAR4, LPCAT3, LPIN1, LSS, LY6S, MAPK3, MAPRE2, MARCKS, MEGF8, MME, MMP16, MMP2, MPND, MRAS, MRGPRF, MVD, MVK, MXD4, MYADM, MYL9, MYLK, NAGK, NFATC4, NFIX, NID2, NME7, NOTUM, NRP1, NSDHL, OGN, OLFML2B, OLFML3, PALLD, PAOX, PBX1, PCYT2, PDGFRB, PDGFRL, PDLIM2, PIK3R1, PLCD3, PLTP, PMVK, PPP3CA, PRRX1, PRRX2, PTN, PXMP4, RAB32, RAB4B, RCN3, RDH11, RIN2, RNASE4, RRAS, SCD, SCD5, SEMA3A, SERTAD3, SH3KBP1, SIX1, SLC1A3, SLC24A3, SLC25A1, SLIT2, SMAD3, SNAI2, SNN, SOBP, SPARC, SPON2, SSBP2, SSPN, STARD4, SWAP70, TCEA3, TCF3, TECR, THBS2, TLE2, TLE4, TM7SF2, TMEM119, TMEM53, TNFRSF11B, TPM2, TRIB2, TSC22D3, TSEN34, TSHZ3, TSPAN17, TSPAN4, TSPAN7, TUBA1A, TUBB2B, UGT1A10, VDR, VEGFD, VWA5A, WDSUB1, WNT10B

Column: pone.0196021.s003.xlsx-Shared_downregulated-Unnamed_0
Genes (68): ABTB3, ACSBG1, AGGF1, ANKRD1, ARHGAP22, ARHGEF5, B3GALNT2, CARD10, CCDC137, CCDC85B, CHRNB1, COL7A1, CRELD2, CSRNP1, CTSW, DDX27, DUSP6, DYRK3, E2F2, EEIG1, EGR1, EPHA2, ERRFI1, ETS2, ETV4, FBLN1, GCNT2, GDPD1, GLS2, HBEGF, HEATR1, HMGA1, INTS3, KLF5, LMTK2, MMP10, MSLN, MTREX, MYBBP1A, NFKBIE, NIN, NSD2, NSUN5, NUCLEOLIN, PDXP, PIM3, PLAUR, PPIF, PTPN22, RBM19, RBM38, RCL1, RNF19B, RRP9, SEMA7A, SH3BP2, SLC25A33, SLCO4A1, TENM4, TIRAP, TNFRSF21, TRAF1, TRAF3, UBE2F, UPP1, UTP4, VEGFC, WDR43

Column: pone.0196021.s002.xlsx-total_BMP2_regulated_genes-Unnamed_0
Caption: we noticed that the BMP2 response was not completely obliterated (Fig 6, S1 and **S2**)  Gene list up- and downregulated upon BMP2 in β1-/- osteoblasts.(XLSX)  Click here for additional data file
Genes (581): AATF, ABAT, ABCC5, ABCF2, ABTB3, ACAT2, ACBD4, ACP6, ACSBG1, ACSL3, ACSS2, ACTA2, ACTG2, ADAMTS12, ADAMTS2, ADAMTSL3, ADAMTSL4, AGGF1, AGPAT4, AHNAK, AIMP2, AK3, ALCAM, ALDH16A1, ALDH3A1, ALDOA, ALX4, AMDHD2, ANKRD1, ANKRD11, ANXA6, ANXA8, AOC3, APBA3, APBB1, AQP1, AQP5, ARAP3, ARHGAP22, ARHGAP24, ARHGAP29, ARHGDIB, ARHGEF19, ARHGEF5, ARMCX1, ASPHD2, ATAD3A, ATF5, ATOH8, ATP1B1, B3GALNT2, B3GNT9, BAG3, BBC3, BCAT2, BCKDHA, BCKDK, BCL7C, BDNF, BICC1, BLCAP, BLTP3B, BMP4, BOP1, CACNB3, CALM3, CALML4, CALR, CAPN5, CAPN6, CARD10, CAVIN3, CCDC137, CCDC80, CCDC85B, CCDC86, CCDC90B, CCN2, CCN4, CCN5, CCNE1, CCNT1, CD151, CD248, CD276, CD81, CD99L2, CDC25A, CDC42EP2, CDK14, CDKN2B, CDKN2C, CELF2, CHCHD4, CHRNB1, CIB2, CKB, CLCN3, CLEC2D, CMAS, CNN2, CNTNAP4, COL12A1, COL1A1, COL1A2, COL3A1, COL4A5, COL6A1, COL6A2, COL7A1, COMMD10, COPZ2, COQ10B, COQ4, CPNE2, CRABP2, CREG1, CRELD2, CRLF1, CRYAB, CSNK1E, CSRNP1, CTDSP2, CTSA, CTSW, CUX1, CXCL12, CYB5R3, DAB2, DAP, DBP, DCTD, DCXR, DDAH2, DDIT4, DDX27, DENND2B, DESI1, DGKZ, DHCR24, DHCR7, DHRSX, DHX33, DIDO1, DLK2, DLX1, DLX2, DNAJC2, DOK1, DPH2, DPYSL2, DPYSL3, DUSP1, DUSP6, DYNC1LI1, DYRK3, DYSF, E2F2, ECH1, EDN1, EEIG1, EFNA5, EGFR, EGR1, EIF3F, ELOVL6, EMB, EMC6, EMILIN2, EN1, ENO2, ENO3, EP300, EPHA2, EPHB2, EPHX1, ERRFI1, ESPL1, ETFB, ETS2, ETV1, ETV4, EXOSC1, EXOSC2, FADS2, FAH, FAM110B, FAM13C, FBLN1, FBXO2, FBXW2, FCGRT, FDPS, FGF7, FGFR2, FLOT1, FLRT3, FN1, FSTL1, FZD5, GABPB2, GADD45B, GALNT15, GAMT, GATA3, GBP2, GBP3, GCNT2, GDNF, GDPD1, GGA2, GJA1, GLS2, GM2A, GNG8, GNL2, GNL3, GPC1, GPER1, GPN3, GPNMB, GPR85, GPRC5B, GRB10, GREM1, GRN, GSC, GSTA4, GSTM1, GSTM2, H1-0, H1-2, H2AX, HAGHL, HASPIN, HBEGF, HEATR1, HEBP1, HES6, HEXA, HEY1, HGH1, HLX, HMGA1, HOPX, HSD17B11, HSD17B7, HSD3B7, HSPB6, HTRA2, HTRA3, ID1, ID2, IDH1, IDH2, IER5L, IGF1R, IGFBP6, IL17RD, IL18, IL18RAP, ILF3, INPP5A, INSIG1, INTS1, INTS3, IRGM, IRX3, ITGA5, JOSD1, KCNAB2, KCNF1, KCTD1, KCTD12, KCTD15, KHK, KLF5, KLF7, KLF9, KPTN, L3MBTL2, LGALS3BP, LGALS9, LIMK1, LMCD1, LMO7, LMTK2, LOXL1, LPAR4, LPCAT3, LPIN1, LRP11, LRPPRC, LRRC59, LSS, LTV1, LY6S, LYAR, MAK16, MAP1LC3B, MAPK3, MAPK6, MAPRE2, MARCKS, MASP1, MDN1, MEGF8, MFHAS1, MGP, MGST1, MGST2, MLLT11, MME, MMP10, MMP16, MMP2, MMP9, MPND, MRAS, MRC1, MRGPRF, MRM3, MRPL9, MSLN, MTDH, MTHFD2, MTREX, MVD, MVK, MVP, MXD4, MYADM, MYBBP1A, MYL9, MYLK, NACC2, NAGK, NECTIN2, NEURL2, NFATC4, NFIX, NFKB2, NFKBIE, NHERF1, NID2, NIN, NMD3, NME7, NOB1, NOCT, NOL6, NOL8, NOP14, NOTUM, NQO2, NRM, NRP1, NSD2, NSDHL, NSUN5, NUCB1, NUCLEOLIN, OGN, OLFML2B, OLFML3, OSGEP, PA2G4, PABPC1, PADI2, PALLD, PAN2, PAOX, PAPOLA, PBX1, PCDH19, PCOLCE2, PCYT2, PDGFB, PDGFRB, PDGFRL, PDK4, PDLIM2, PDXP, PEX19, PHOSPHO2, PIH1D1, PIK3R1, PIM3, PKP4, PLA2G12A, PLA2G6, PLAUR, PLCD3, PLIN3, PLPP3, PLS3, PLSCR4, PLTP, PMEPA1, PMS2, PMVK, POLR1A, POLR1B, POLR1E, POLR3H, POP1, PPA1, PPIF, PPP3CA, PPRC1, PRCP, PRDM2, PRKCZ, PRKX, PRMT5, PRPF4, PRRX1, PRRX2, PSMD7, PSME3, PTN, PTPN22, PUS7L, PXMP4, RAB13, RAB32, RAB4B, RAD17, RANGAP1, RASSF1, RBM19, RBM38, RBMS3, RBPMS, RBPMS2, RCL1, RCN3, RDH11, RHOBTB1, RHOJ, RIN2, RNASE4, RNF19B, RPAP3, RPF2, RRAD, RRAS, RRP1B, RRP9, RSRC2, SAMD9L, SAT2, SCAF11, SCARA5, SCD, SCD5, SCG5, SEMA3A, SEMA5A, SEMA7A, SENP1, SENP3, SERPINH1, SERTAD3, SGSM3, SH3BP2, SH3KBP1, SHMT1, SIX1, SLC11A1, SLC1A3, SLC22A4, SLC24A3, SLC25A1, SLC25A33, SLC2A6, SLC35A3, SLC37A1, SLC44A1, SLC7A11, SLCO4A1, SLIT2, SMAD3, SNAI2, SNN, SNX21, SOBP, SOCS3, SORT1, SPARC, SPAST, SPIRE2, SPON2, SPP1, SRM, SRPX2, SSBP2, SSPN, ST6GAL1, STARD4, STAT2, STX4, SWAP70, TAP2, TARS2, TCEA3, TCF3, TCF7L2, TCOF1, TECR, TENM4, TGFB1I1, TGFBI, TGFBR3, THBS2, THOP1, TIRAP, TLCD1, TLE2, TLE4, TM7SF2, TMEM119, TMEM126B, TMEM33, TMEM53, TMEM86A, TNFRSF11B, TNFRSF21, TOB2, TOLLIP, TOP1MT, TPM2, TRABD, TRAF1, TRAF3, TREX1, TRIB2, TRIM27, TRIM3, TRPT1, TSC22D3, TSEN34, TSHZ1, TSHZ3, TSPAN17, TSPAN4, TSPAN7, TTYH3, TUBA1A, TUBB2B, TUBGCP2, UAP1L1, UBE2F, UBE2L6, UBR2, UGT1A10, UPF1, UPP1, USP18, USP39, UTP4, VARS1, VASN, VAV3, VDR, VEGFB, VEGFC, VEGFD, VWA5A, WDR43, WDR75, WDSUB1, WNT10B, YBX3, YIF1B, YPEL3, YRDC, ZC3H18, ZFAND2A, ZMYM3, ZNF276

Column: pone.0196021.s002.xlsx-upregulated-Unnamed_0
Caption: we noticed that the BMP2 response was not completely obliterated (Fig 6, S1 and **S2**)  Gene list up- and downregulated upon BMP2 in β1-/- osteoblasts.(XLSX)  Click here for additional data file
Genes (360): ABCC5, ACAT2, ACBD4, ACSL3, ACSS2, ACTA2, ACTG2, ADAMTS12, ADAMTS2, ADAMTSL3, ADAMTSL4, AGPAT4, AHNAK, AK3, ALCAM, ALDH16A1, ALDH3A1, ALDOA, ALX4, AMDHD2, ANXA6, AOC3, APBB1, AQP1, AQP5, ARHGAP24, ARHGAP29, ARHGDIB, ARHGEF19, ARMCX1, ASPHD2, ATF5, ATOH8, ATP1B1, B3GNT9, BAG3, BBC3, BCAT2, BCKDHA, BCKDK, BCL7C, BDNF, BICC1, BMP4, CACNB3, CALM3, CALML4, CAPN5, CAPN6, CAVIN3, CCDC80, CCDC90B, CCN5, CCNE1, CD151, CD248, CD276, CD81, CD99L2, CDC42EP2, CDK14, CDKN2B, CDKN2C, CELF2, CIB2, CKB, CLEC2D, CNN2, COL12A1, COL1A1, COL1A2, COL3A1, COL4A5, COL6A1, COL6A2, COMMD10, COPZ2, CPNE2, CRABP2, CRLF1, CRYAB, CTDSP2, CTSA, CUX1, CXCL12, CYB5R3, DAB2, DAP, DBP, DCXR, DDAH2, DDIT4, DENND2B, DHCR24, DHCR7, DLK2, DLX1, DLX2, DOK1, DPYSL2, DPYSL3, DUSP1, DYSF, ECH1, EFNA5, EGFR, EIF3F, ELOVL6, EMB, EMILIN2, EN1, ENO2, ENO3, EPHB2, EPHX1, ETFB, ETV1, FADS2, FAH, FAM110B, FAM13C, FBXO2, FCGRT, FDPS, FGF7, FGFR2, FLOT1, FLRT3, FN1, FSTL1, FZD5, GALNT15, GAMT, GATA3, GBP2, GBP3, GGA2, GJA1, GM2A, GNG8, GPER1, GPNMB, GPR85, GPRC5B, GREM1, GRN, GSC, GSTA4, GSTM1, GSTM2, H1-0, H1-2, H2AX, HAGHL, HEBP1, HES6, HEXA, HEY1, HLX, HOPX, HSD17B11, HSD17B7, HSD3B7, HSPB6, HTRA2, HTRA3, ID1, ID2, IDH1, IDH2, IER5L, IGF1R, IGFBP6, IL17RD, IL18, INPP5A, INSIG1, IRGM, IRX3, KCNAB2, KCNF1, KCTD1, KCTD12, KCTD15, KHK, KLF7, KLF9, KPTN, LGALS3BP, LGALS9, LMCD1, LMO7, LOXL1, LPAR4, LPCAT3, LPIN1, LSS, LY6S, MAP1LC3B, MAPK3, MAPRE2, MARCKS, MASP1, MEGF8, MGP, MGST1, MGST2, MME, MMP16, MMP2, MPND, MRAS, MRGPRF, MVD, MVK, MVP, MXD4, MYADM, MYL9, MYLK, NACC2, NAGK, NECTIN2, NEURL2, NFATC4, NFIX, NID2, NME7, NOTUM, NQO2, NRM, NRP1, NSDHL, NUCB1, OGN, OLFML2B, OLFML3, OSGEP, PALLD, PAOX, PBX1, PCDH19, PCYT2, PDGFRB, PDGFRL, PDK4, PDLIM2, PEX19, PIH1D1, PIK3R1, PLCD3, PLIN3, PLPP3, PLS3, PLSCR4, PLTP, PMVK, PPP3CA, PRCP, PRRX1, PRRX2, PTN, PXMP4, RAB13, RAB32, RAB4B, RBMS3, RBPMS, RCN3, RDH11, RHOBTB1, RHOJ, RIN2, RNASE4, RRAS, SAMD9L, SAT2, SCARA5, SCD, SCD5, SCG5, SEMA3A, SEMA5A, SERPINH1, SERTAD3, SH3KBP1, SIX1, SLC1A3, SLC22A4, SLC24A3, SLC25A1, SLC2A6, SLC37A1, SLC44A1, SLIT2, SMAD3, SNAI2, SNN, SNX21, SOBP, SOCS3, SPARC, SPON2, SPP1, SSBP2, SSPN, ST6GAL1, STARD4, STAT2, STX4, SWAP70, TAP2, TCEA3, TCF3, TCF7L2, TECR, TGFB1I1, TGFBI, TGFBR3, THBS2, TLCD1, TLE2, TLE4, TM7SF2, TMEM119, TMEM126B, TMEM53, TMEM86A, TNFRSF11B, TOLLIP, TPM2, TREX1, TRIB2, TRIM3, TRPT1, TSC22D3, TSEN34, TSHZ3, TSPAN17, TSPAN4, TSPAN7, TTYH3, TUBA1A, TUBB2B, TUBGCP2, UAP1L1, UBE2L6, UGT1A10, USP18, VASN, VAV3, VDR, VEGFB, VEGFD, VWA5A, WDSUB1, WNT10B, YIF1B, YPEL3, ZMYM3

Column: pone.0196021.s002.xlsx-downregulated-Unnamed_0
Caption: we noticed that the BMP2 response was not completely obliterated (Fig 6, S1 and **S2**)  Gene list up- and downregulated upon BMP2 in β1-/- osteoblasts.(XLSX)  Click here for additional data file
Genes (221): AATF, ABAT, ABCF2, ABTB3, ACP6, ACSBG1, AGGF1, AIMP2, ANKRD1, ANKRD11, ANXA8, APBA3, ARAP3, ARHGAP22, ARHGEF5, ATAD3A, B3GALNT2, BLCAP, BLTP3B, BOP1, CALR, CARD10, CCDC137, CCDC85B, CCDC86, CCN2, CCN4, CCNT1, CDC25A, CHCHD4, CHRNB1, CLCN3, CMAS, CNTNAP4, COL7A1, COQ10B, COQ4, CREG1, CRELD2, CSNK1E, CSRNP1, CTSW, DCTD, DDX27, DESI1, DGKZ, DHRSX, DHX33, DIDO1, DNAJC2, DPH2, DUSP6, DYNC1LI1, DYRK3, E2F2, EDN1, EEIG1, EGR1, EMC6, EP300, EPHA2, ERRFI1, ESPL1, ETS2, ETV4, EXOSC1, EXOSC2, FBLN1, FBXW2, GABPB2, GADD45B, GCNT2, GDNF, GDPD1, GLS2, GNL2, GNL3, GPC1, GPN3, GRB10, HASPIN, HBEGF, HEATR1, HGH1, HMGA1, IL18RAP, ILF3, INTS1, INTS3, ITGA5, JOSD1, KLF5, L3MBTL2, LIMK1, LMTK2, LRP11, LRPPRC, LRRC59, LTV1, LYAR, MAK16, MAPK6, MDN1, MFHAS1, MLLT11, MMP10, MMP9, MRC1, MRM3, MRPL9, MSLN, MTDH, MTHFD2, MTREX, MYBBP1A, NFKB2, NFKBIE, NHERF1, NIN, NMD3, NOB1, NOCT, NOL6, NOL8, NOP14, NSD2, NSUN5, NUCLEOLIN, PA2G4, PABPC1, PADI2, PAN2, PAPOLA, PCOLCE2, PDGFB, PDXP, PHOSPHO2, PIM3, PKP4, PLA2G12A, PLA2G6, PLAUR, PMEPA1, PMS2, POLR1A, POLR1B, POLR1E, POLR3H, POP1, PPA1, PPIF, PPRC1, PRDM2, PRKCZ, PRKX, PRMT5, PRPF4, PSMD7, PSME3, PTPN22, PUS7L, RAD17, RANGAP1, RASSF1, RBM19, RBM38, RBPMS2, RCL1, RNF19B, RPAP3, RPF2, RRAD, RRP1B, RRP9, RSRC2, SCAF11, SEMA7A, SENP1, SENP3, SGSM3, SH3BP2, SHMT1, SLC11A1, SLC25A33, SLC35A3, SLC7A11, SLCO4A1, SORT1, SPAST, SPIRE2, SRM, SRPX2, TARS2, TCOF1, TENM4, THOP1, TIRAP, TMEM33, TNFRSF21, TOB2, TOP1MT, TRABD, TRAF1, TRAF3, TRIM27, TSHZ1, UBE2F, UBR2, UPF1, UPP1, USP39, UTP4, VARS1, VEGFC, WDR43, WDR75, YBX3, YRDC, ZC3H18, ZFAND2A, ZNF276

Column: pone.0196021.s002.xlsx-upregulated_by_BMP2_only_in_nul-Unnamed_0
Caption: we noticed that the BMP2 response was not completely obliterated (Fig 6, S1 and **S2**)  Gene list up- and downregulated upon BMP2 in β1-/- osteoblasts.(XLSX)  Click here for additional data file
Genes (165): ABCC5, ACBD4, ADAMTSL4, AGPAT4, AHNAK, AK3, ALCAM, ALDH3A1, ALDOA, ALX4, AMDHD2, APBB1, AQP1, ARHGAP24, ARHGDIB, ARMCX1, ASPHD2, ATF5, BAG3, BCAT2, BCKDHA, BCL7C, CACNB3, CALM3, CALML4, CAPN5, CAPN6, CCDC90B, CCNE1, CD151, CD276, CDK14, CDKN2B, CIB2, CKB, CLEC2D, CNN2, COMMD10, CPNE2, CRABP2, CRLF1, CTDSP2, CUX1, CYB5R3, DAB2, DCXR, DDIT4, DLK2, DOK1, DUSP1, EGFR, EIF3F, EMB, ENO2, ENO3, EPHB2, ETFB, ETV1, FAH, FAM110B, FLOT1, GALNT15, GAMT, GBP3, GM2A, GNG8, GPR85, GPRC5B, GRN, GSC, GSTA4, GSTM1, H2AX, HAGHL, HEBP1, HES6, HEXA, HLX, HOPX, HSD17B11, HSD3B7, HTRA2, ID1, IDH2, IER5L, IGF1R, IGFBP6, IL17RD, INPP5A, IRX3, KCNAB2, KCNF1, KCTD1, KHK, KLF9, KPTN, LMCD1, LOXL1, MAP1LC3B, MASP1, MGP, MGST1, MGST2, MVP, NACC2, NECTIN2, NEURL2, NQO2, NRM, NUCB1, OSGEP, PCDH19, PDK4, PEX19, PIH1D1, PLIN3, PLPP3, PLS3, PLSCR4, PRCP, RAB13, RBMS3, RBPMS, RHOBTB1, RHOJ, SAMD9L, SAT2, SCARA5, SCG5, SEMA5A, SERPINH1, SLC22A4, SLC2A6, SLC37A1, SLC44A1, SNX21, SOCS3, SPP1, ST6GAL1, STAT2, STX4, TAP2, TCF7L2, TGFB1I1, TGFBI, TGFBR3, TLCD1, TMEM126B, TMEM86A, TOLLIP, TREX1, TRIM3, TRPT1, TTYH3, TUBGCP2, UAP1L1, UBE2L6, USP18, VASN, VAV3, VEGFB, WDSUB1, YIF1B, YPEL3, ZMYM3

Column: pone.0196021.s002.xlsx-downregulated_BMP2_only_in_nul-Unnamed_0
Caption: we noticed that the BMP2 response was not completely obliterated (Fig 6, S1 and **S2**)  Gene list up- and downregulated upon BMP2 in β1-/- osteoblasts.(XLSX)  Click here for additional data file
Genes (150): AATF, ABAT, ABCF2, ACP6, AIMP2, ANKRD11, ANXA8, APBA3, ARAP3, ATAD3A, BLCAP, BLTP3B, BOP1, CALR, CCDC86, CCN2, CCNT1, CDC25A, CHCHD4, CLCN3, CMAS, CNTNAP4, COQ10B, COQ4, CREG1, CSNK1E, DCTD, DESI1, DGKZ, DHRSX, DHX33, DIDO1, DNAJC2, DPH2, DYNC1LI1, EDN1, EMC6, EP300, ESPL1, EXOSC1, EXOSC2, FBXW2, GABPB2, GADD45B, GDNF, GNL2, GNL3, GPC1, GPN3, HASPIN, HGH1, IL18RAP, ILF3, INTS1, ITGA5, JOSD1, L3MBTL2, LIMK1, LRP11, LRPPRC, LRRC59, LTV1, LYAR, MAK16, MAPK6, MDN1, MFHAS1, MLLT11, MMP9, MRC1, MRM3, MRPL9, MTDH, MTHFD2, NFKB2, NHERF1, NMD3, NOB1, NOCT, NOL6, NOL8, NOP14, PA2G4, PABPC1, PADI2, PAN2, PAPOLA, PCOLCE2, PDGFB, PHOSPHO2, PKP4, PLA2G12A, PLA2G6, PMEPA1, PMS2, POLR1A, POLR1B, POLR1E, POLR3H, POP1, PPA1, PPRC1, PRDM2, PRKCZ, PRKX, PRMT5, PRPF4, PSMD7, PSME3, PUS7L, RAD17, RANGAP1, RASSF1, RBPMS2, RPAP3, RPF2, RRAD, RRP1B, RSRC2, SCAF11, SENP3, SGSM3, SHMT1, SLC11A1, SLC35A3, SLC7A11, SORT1, SPAST, SPIRE2, SRM, SRPX2, TARS2, TCOF1, THOP1, TMEM33, TOB2, TOP1MT, TRABD, TRIM27, TSHZ1, UBR2, UPF1, USP39, VARS1, WDR75, YBX3, YRDC, ZC3H18, ZFAND2A, ZNF276
